Source: Rummagene, which extracts columns of genes from supplementary tables. Genes are given as human symbols even where the study used another organism, and not in the table's order.

Genes (59): CDH19 CELSR2 CIRSR CYP17A1 DTNB ECE1 EIF2AK4 EPHA4 EPHB1 ERCC6L2 FARS2 GBA2 GEM GLRX5 GPHN GRK2 GZMK HFM1 HIF1AN IBTK IDH3G IL6R ISL1 KIF1B KIF7 MADD MAP2K1 MECP2 NFATC3 NFE2L3 NOBOX NTS OSR1 OSR2 PDX1 PLXNA4 PPARD PPP1R9A PRDM5 PRDX3 RAB2B RAB42 RALA RDH5 RFFL RIOK1 SCN4A SEC24A SLC16A3 SLC17A1 SLC9B2 SOX10 SP2 TEK TNS3 TRPV1 TWF1 UBA3 ZMYND8
Column: 12864_2024_10508_MOESM4_ESM.xlsx-Sheet1-Unnamed_435

Genes (59): CDH2 CELSR3 CNPPD1 CYP1A2 DTX1 ECEL1 EIF2B2 EPHA5 EPHB2 ERI1 FARSB GBE1 GIMAP2 GLUL GPN1 GRK3 HINT3 HIPK1 ID1 IDNK INSL3 ISL2 KIF1C KIFC1 KLK1 MAP3K12 MED10 NFATC4 NFIA NKX3-1 NPAS2 OBSCN OSR2 OTP PGR PLXNB1 PPP1R9B PRDM1 PREB PROX1 RAB33B RAB44 RARA RELA RHOC RIOK2 SCN5A SEC24B SLC17A8 SLC25A22 SLC9C1 SOX11 SP3 TESK1 TOE1 TRPV2 UBA5 UNC13A ZNF276
Column: 12864_2024_10508_MOESM4_ESM.xlsx-Sheet1-Unnamed_436

Genes (57): CDH20 CGREF1 CYP27B1 DACT3 DTX3L EDEM2 EIF4A2 EPHA6 EPHB3 ERI3 FBP1 GCAT GIMAP4 GRK2 GRK4 HIP1 HIPK2 ID4 IFIH1 INSM1 JARID2 KIF20A KIT MAP3K5 MED11 NFE2 NFIB NPAS3 OAZ3 OCRL OTP OTX1 PHOX2B PLXNB3 PQBP1 PRDM14 PREX1 PROX2 RAB35 RAB4A RCAN3 RHOF RILPL1 RIOK3 SCN7A SEC24C SLC17A9 SLC34A1 SNAP25 SOX12 SP4 TESK2 TRPV3 TSNAX UNC13B VPS4A ZNF318
Column: 12864_2024_10508_MOESM4_ESM.xlsx-Sheet1-Unnamed_437

Genes (57): CDH22 CHP2 CYP2E1 DGKQ DTX4 EDEM3 EIF4A3 EPHA7 EPHB4 ERMP1 FER GCK GIMAP6 GRK3 GRK5 HIP1R HIPK3 IGF1R IPO11 JDP2 KIF20B KSR1 MAP3K6 MED12 NAALADL1 NFE2L1 NFIC NOAZFP NPAS4 OGN OTX1 OTX2 PCP2 PITX1 PLXNC1 PRDM15 PREX2 PRKN PRRX1 RAB3A RAB4B RCC2 RICTOR RILPL2 RIPK1 SCN8A SEC24D SLC18A1 SLC38A3 SOX13 SP5 TCIRG1 TEX14 TRPV4 UBASH3B UNC13C ZNFX1
Column: 12864_2024_10508_MOESM4_ESM.xlsx-Sheet1-Unnamed_438

Genes (56): CDH3 CIB1 D2HGDH DUT EDIL3 EEF1A1 EIF4G1 EPHB1 EPHB6 ESD FES GCNT1 GIMAP8 GRK4 GSK3B HJURP HK1 IGHMBP2 IPO5 JMJD1C KIF21A KSR2 MAP4K1 MED12L NADK2 NFE2L2 NFIL3 NPM1 OPHN1 OTX2 OVOL2 PITX2 PLEKHG2 PMVK PRDM16 PRKAG2 PRMT3 PRRX2 RAB42 RAD54L2 RCSD1 RIPK1 RIPK2 RPS7 SCN9A SETDB2 SLC18A2 SLC39A1 SOX17 SP6 TGFBR1 TMC1 TSPOAP1 UBLCP1 VCP ZNF346
Column: 12864_2024_10508_MOESM4_ESM.xlsx-Sheet1-Unnamed_439

Genes (56): CDH4 CIB2 DAO DYRK2 EEA1 EIF4ENIF1 EIF5B EPHB2 ERAL1 ESPL1 FGFR1 GCNT3 GIMD1 GRK5 GSPT1 HK2 HM13 IKBKB IPO8 JMJD4 KIF21B KTI12 MAPK12 MED13L NFE2L3 NFIX NR1D1 OSGIN2 OVOL2 PAX1 PDCD10 PKNOX1 PNCK PPP1R12C PRDM2 PRKAG3 PRMT5 PTF1A RAB44 RDX RECQL RIPK2 RIPK4 SCNN1A SFN SHH SLC18A3 SLC39A13 SOX2 SP7 TGFBR2 TMC2 TTYH2 VDR WRN ZNF385A
Column: 12864_2024_10508_MOESM4_ESM.xlsx-Sheet1-Unnamed_440

Genes (57): CDH5 CIB3 CLXN DDO DYRK3 ELAVL1 ENG EPHB3 ERBB2 EXD1 FGFR2 GCNT4 GK GRK7 GSK3B GSPT2 HMBOX1 HNRNPU IKBKE IPO9 JUN KIF2A LARS2 MAPK14 MED14 NFIA NFKB1 NR1D2 PAK2 PAX1 PAX2 PDLIM4 PKNOX2 POLA1 PPP1R42 PRDM4 PRKAR1A PRNP PURB RAB4A REEP1 REM2 ROCK1 RRAGA SCNN1B SH2B1 SHMT1 SLC19A1 SLC39A2 SOX21 SP9 TGFBR3 TMC3 TTYH3 VEPH1 XRN2 ZNF385B
Column: 12864_2024_10508_MOESM4_ESM.xlsx-Sheet1-Unnamed_441

Genes (58): CDH6 CRACR2B DHFR DYSF EFCAB11 ENPP1 EPHB4 ERBB3 EXD2 FGFR3 GFPT1 GLUD1 GSK3B GSPT1 GSS HMG20A HSPA5 INO80 IQCB1 KAT2B KIF2B LATS2 LONP1 MAPKAPK5 MED15 NFIB NFKB2 NR1H2 PARK7 PAX2 PAX3 PEX11A PLAG1 POLB PRDM5 PRDX5 PRKAR1B PRPF6 RAB4B RARA REEP2 RHOC ROCK2 RRAGD SACK1H SCNN1G SHC1 SIAH1 SLC19A2 SLC39A4 SOX3 SPI1 TIE1 TMC5 TUSC3 VIL1 ZC3H12A ZNF385C
Column: 12864_2024_10508_MOESM4_ESM.xlsx-Sheet1-Unnamed_442

Genes (58): CDH7 CRELD1 DHRS7 DYTN EFCAB14 ENTPD1 EPHB6 ERBB4 EXO1 FBXO7 FGFR4 GFPT2 GLUL GSPT2 GSR GTF2F2 HNF1A HSPA8 INSR IQGAP1 KAT6B KIF2C LIG1 MED16 MINDY1 MMD NFIC NFX1 NR1H4 PARP16 PAX3 PAX4 PHB2 PLAGL1 POLD3 PRKAR2A PROX1 PSMD14 RAB3IP RAD54L2 RAX REEP3 RHOF ROR1 S100A10 SEC61A1 SIAH2 SLC19A3 SLC39A5 SMCR8 SOX30 SPIC TKFC TMC7 VILL XPR1 ZC3H12B ZNF385D
Column: 12864_2024_10508_MOESM4_ESM.xlsx-Sheet1-Unnamed_443

Genes (58): CDH8 DCHS1 DHTKD1 DRC8 DZIP1 ENTPD7 ERAL1 ERCC3 EXOG FGR FHIT GGPS1 GLYR1 GSS GTF2B GTPBP1 HNF1B HSPA9 INSRR IQGAP2 KCNH2 KIF3A LIG3 MED17 MMP12 NEK4 NFIL3 NFXL1 NR1I2 PARPBP PAX4 PAX5 PNPO POLG POU1F1 PRKAR2B PROX2 PSMF1 RALGDS RBAK RECQL REEP4 RNGTT ROR2 S100A11 SEC61G SIRT2 SLC1A1 SLC39A7 SOX5 SPRED3 SREBF2 TLK1 TMCO1 VPS13B ZC3H12C ZDHHC13 ZNF622
Column: 12864_2024_10508_MOESM4_ESM.xlsx-Sheet1-Unnamed_444

Genes (58): CDH9 DLL1 DOHH DZIP1L EFCAB3 EP400 ERBB2 ERCC6 EXOSC10 FICD FIZ1 GGT1 GMDS GTF2F2 GTF3C4 GTPBP10 HNRNPH1 HSPE1 IPPK IQGAP3 KCNIP3 KIF3B LMTK2 MED18 MMP14 NFIX NFYB NR2C1 NRBP1 PAX5 PAX6 PDCD5 POLL POU2F1 PPCS PRKCD PRRX1 PSMG3 RANGRF RBPJ RELA REM2 ROS1 RRAD S100Z SEC63 SIRT4 SLC1A2 SLC39A9 SLC9D1 SOX7 SREBF1 ST18 TLK2 VPS36 ZC3H12D ZDHHC17 ZNF638
Column: 12864_2024_10508_MOESM4_ESM.xlsx-Sheet1-Unnamed_445

Genes (59): ABCB8 CDHR1 DLL3 DRC11 DUOX1 DZIP3 EFCAB5 EPHA1 ERBB3 ERCC6L EYA1 FIGN FLNA GGT5 GMPS GTPBP1 GTPBP4 GUCY2C HNRNPU HSPH1 IFNE IRF5 KDM2A KIF3C LPL MED24 MPND NFKB1 NHLH1 NR2C2 OXSR1 PAX6 PAX9 PDGFA POLM POU2F3 PRKCE PRKRA PRRX2 PSTPIP1 RASGRP4 RBPJL RFLNA RHOC RPS6KA1 RUVBL2 SAE1 SFXN1 SIRT5 SLC1A3 SLC4A11 SOX9 STAT1 STK38 TMEM150C TNIK WDFY1 ZPR1 ZRANB3
Column: 12864_2024_10508_MOESM4_ESM.xlsx-Sheet1-Unnamed_446

Genes (59): AARS2 ANO9 CDHR2 DLL4 DRC11L DUOX2 EBF1 EFCAB7 EPHA2 ERBB4 ERCC6L2 EYA2 FIGNL1 FNTA GGT7 GNA13 GTPBP10 GTPBP8 GUCY2D HOGA1 HUNK IFNG IRS2 KDM3B KIF4A LRIG2 MED26 NAALADL1 NFKB2 NHLH2 NR2E3 PASK PAX9 PBX3 PDGFC POLN POU3F1 PRKRIP1 PTCD3 PTF1A QTRT1 RCC1 REL RFLNB RHOF RPS6KA2 SAR1B SCARB2 SFXN2 SLC1A4 SLC4A9 SMAD3 SP2 STAT3 TAOK2 TMEM165 TNK2 WDFY3 ZSWIM1
Column: 12864_2024_10508_MOESM4_ESM.xlsx-Sheet1-Unnamed_447

Genes (58): ABHD1 AQP3 CDIP1 DOC2A DUS1L EBF2 EFCAB9 EPHA3 ERCC3 EVA1C EYA3 FLT1 FRS2 GGTA1 GNA14 GTPBP4 GUCY1A2 GZMM HOMER3 HYOU1 IRAK2 ITCH KDM5A KIF5A LRP4 MED27 NFX1 NKRF NR3C1 OTUB1 PBX3 PBX4 PDGFD PDK1 POLR1A POU3F2 PRSS22 PTCH1 PURA RAG1 RELA RHAG RNGTT RNH1 RPS6KA3 SDCBP SFXN3 SLC1A6 SLC5A1 SMC4 SMPD1 SP3 STAT4 TBL2 TMEM175 TP53RK WDR45 ZSWIM2
Column: 12864_2024_10508_MOESM4_ESM.xlsx-Sheet1-Unnamed_448

Genes (58): ABHD12 ASIC3 CDK1 DSG1 DUS3L EBF3 EFCC1 EPHA4 ERCC6 EXTL2 EYA4 FLT3 FRS3 GID4 GNA15 GTPBP8 GUCY2C HABP2 HOOK3 IARS2 ITGA1 ITK KDM5B KIF5B LRP6 MED31 NFXL1 NKX1-2 NR3C2 OTUD7B PBX4 PDPK1 PDX1 PHKG1 POLR1B POU3F3 PSD PTN PURB RFX2 RHBG RNF40 RPL37 RPS6KA4 RRAD SDCBP2 SFXN4 SLC1A7 SLC5A4 SMPDL3A SP4 SRPRA STAT5A TELO2 TMEM37 TRIB1 WIPI1 ZSWIM3
Column: 12864_2024_10508_MOESM4_ESM.xlsx-Sheet1-Unnamed_449

Genes (58): ABHD5 ATP1A3 CDK10 DUOX1 EBF4 EFHB EGLN1 EPHA5 ERCC6L F10 F2 FLT4 FZD5 GK GNAI1 GUCY1A2 GUCY2D HACE1 HPCA IDE ITGA3 ITM2B KDM5C KIF5C LRRC4B MED7 NFYB NKX2-2 NR4A2 OVCH1 PDX1 PDYN PER1 PIM1 POLR2B POU3F4 PSD2 PTPN11 PURG RFX5 RHCG ROM1 RPS6KA5 RPS7 RUVBL2 SDS SFXN5 SLC20A1 SLC6A9 SMPDL3B SP5 STAT5B TBCC TICAM1 TMEM38A TRIB2 WIPI2 ZSWIM5
Column: 12864_2024_10508_MOESM4_ESM.xlsx-Sheet1-Unnamed_450

Genes (58): ABHD8 ATP2A2 CDK12 DUOX2 ECE1 EFHC1 EPHA6 ERCC6L2 ERO1B F2 FANCM FMO4 GAS6 GK5 GNAI3 GUCY2C GUF1 HAT1 HPGDS IDNK IGF1 ITGAV ITM2C KDM6A KIF6 LRRC7 MED9 NHLH1 NKX2-3 NR4A3 PENK PER1 PER2 PIDD1 PKN1 POLR2E POU4F1 PSD3 PTPRD RAD23B RFX6 RHOA RPS6KA6 RUVBL2 SAR1B SBF1 SIDT1 SLC20A2 SLC9A5 SNCA SP6 SUB1 THTPA TMEM38B TNIP2 TRIM24 ZCCHC14 ZSWIM6
Column: 12864_2024_10508_MOESM4_ESM.xlsx-Sheet1-Unnamed_451

Genes (59): ACHE ATP6V0C CDK13 ECEL1 EFEMP1 EFHD1 EPHA7 ERO1A ETHE1 F3 FARS2 FMO5 GFRAL GKAP1 GNAL GUCY2D HACL1 HCK HPRT1 IFI44 IGF2 ITGB1 ITPK1 KIF7 KIN LRTM1 MEF2A NHLH2 NKX2-4 NR5A1 PER2 PGF PGR PIGK PLK1 POLR2J POU4F2 PSENEN PTPRF RARA RFX7 RITA1 RPS6KB1 S100A6 SCN1B SFPQ SIDT2 SLC22A1 SLC9A8 SMC4 SNCB SP7 SUZ12 TMEM63A TOR1A TPX2 TRIO ZCCHC2 ZSWIM7
Column: 12864_2024_10508_MOESM4_ESM.xlsx-Sheet1-Unnamed_452

Genes (59): ACOT12 ATP6V0D1 CDK14 EDEM2 EFEMP2 EFHD2 EPHB1 ETFA F7 FARSB FDXR FOXRED2 GLT1D1 GNAO1 GSK3A GUF1 HCAR2 HDAC1 HPS4 IFI44L IGFBP3 ITGB3 JAK1 KIFC1 KLF10 LY6H MEF2B NKRF NKX2-5 NR5A2 PGR PHACTR4 PHOX2B POLR3A POU4F3 PRKAA1 PROC PSMC3IP PTPRN RAX RFX8 RMDN1 RPS6KB2 SERPINE1 SH3GLB1 SIRT6 SLC10A1 SLC22A11 SNTN SP9 SRPRA TAL1 TMEM63B TOR3A TRAF6 TRPM4 TRPM6 ZFYVE1 ZZEF1
Column: 12864_2024_10508_MOESM4_ESM.xlsx-Sheet1-Unnamed_453

Genes (59): ACOT13 ATP6V1E1 CDK15 EDEM3 EGF EPHB2 ESYT1 ETNPPL F9 FBLN7 FMO1 FPGS GLT8D2 GNAS GYS1 HACL1 HCK HDAC11 HSBP1 IFIH1 IGSF1 JAK1 JAK2 KIT KLF11 LY96 MEF2C NKX1-2 NKX2-6 NR6A1 PHOX2B PIK3CA PITX1 POLR3H POU6F2 PRKAB1 PRSS27 PSMD1 PTPRZ1 RBAK RFXANK RMDN2 RPS6KC1 SERPINF1 SHMT1 SLC10A2 SLC22A12 SLC39A13 SOD1 SPI1 SUPV3L1 TARDBP TBCC TMEM63C TRPM7 TUBB4A UFL1 ZFYVE16 ZZZ3
Column: 12864_2024_10508_MOESM4_ESM.xlsx-Sheet1-Unnamed_454

Genes (59): AARS2 ACP5 BEST2 CDK16 EDIL3 EGFL6 EPHB3 EXOC1 F12 FAAH FBN1 FMO3 FPGT GLUL GNAT3 HAO1 HCN1 HDAC2 HSD11B1 HSF1 IFT27 IKBKE JAK2 JAK3 KLF12 KSR1 LYN MEF2D NKX2-2 NKX2-8 NRF1 PITX1 PITX2 PLCB1 PPARA PPIP5K1 PRKD2 PRSS48 PSMD14 PTX3 RBPJ RLF RMDN3 RPS6KL1 SH3BP5L SIM1 SLC10A4 SLC22A13 SNX6 SOD2 SPIC TBCC TBX10 THTPA TPCN1 TRPT1 TUBB6 USF1 ZFYVE19
Column: 12864_2024_10508_MOESM4_ESM.xlsx-Sheet1-Unnamed_455

Genes (59): ADA2 ANKLE1 CACNA1G CDK18 EEA1 EGFLAM EPHB4 EXOC7 FAH FBN3 FBP1 FOXRED1 FRK GLYATL3 GNL2 HAO2 HDAC3 HELQ HSD17B1 HSP90AB1 IGF1R IL10 JAK3 KATNA1 KLF13 KSR2 LYPD1 MEIS1 NKX2-3 NKX3-2 NRIP1 PITX2 PKNOX1 PLCE1 PPARD PPIP5K2 PRKD3 PSMB9 PSMD3 PWWP2A RBPJL RORA RPS3 RYK SIM2 SLC10A7 SLC22A14 SMCR8 SOD3 SP1 SREBF2 TBX15 THTPA TOR1A TPCN2 TTBK1 TUFM WNK1 ZFYVE26
Column: 12864_2024_10508_MOESM4_ESM.xlsx-Sheet1-Unnamed_456

Genes (57): ADH5 APEX1 CACNB3 CDK19 CLXN EGLN3 EPHB6 FABP1 FAHD1 FCN2 FKBP10 FTMT FYN GLYCTK GNL3L HCAR2 HDAC4 HFM1 HSD17B4 HYAL2 IGHMBP2 IL12B JAKMIP1 KATNAL1 KLF14 KTI12 MADCAM1 MEIS2 NKX2-4 NKX6-1 NSD1 PKNOX1 PKNOX2 PLEKHG1 PRDM1 PRIM1 PSMD6 PTK2B PWWP2B REL RHBDF1 RORB RTCB SBK1 SLC11A1 SLC22A15 SORD SPINK4 ST18 ST3GAL2 TBX18 TOR1A TOR3A TRPA1 TTBK2 VPS4A ZFYVE28
Column: 12864_2024_10508_MOESM4_ESM.xlsx-Sheet1-Unnamed_457

Genes (57): AGBL5 CACNG6 CDK20 DCPH1 EFCAB11 EGR1 ERAL1 FABP2 FAN1 FER FKBP14 G6PD GAK GMPPA GPD1L HCK HDAC5 HIPK1 HSF2 IKBKB IL15 ILK JAKMIP2 KATNAL2 KLF15 LARS2 MAGI2 MEOX1 NKX2-5 NKX6-3 OLIG1 PKNOX2 PLAG1 PLEKHG3 PRDM16 PRIMPOL PSME2 PXK PYM1 RELA RNPEP RORC RUSC1 SCYL2 SLC12A1 SLC30A8 SLC67A1 SPG7 STAT1 STK25 STX1A TBX19 TOR3A TRPC1 TTK TUBB4A ZFYVE9
Column: 12864_2024_10508_MOESM4_ESM.xlsx-Sheet1-Unnamed_458

Genes (57): ACADVL ALAD ARSA CDK5 CLCA1 EFCAB14 EGR3 ERBB2 FABP4 FANCM FES GALK1 GAPDH GAS6 GNE GPHN HCN1 HDAC6 HIPK2 HSPB8 IKBKE IL16 IRAK1 JAKMIP3 KCNAB1 KLF2 LATS2 MAP3K7 MESP1 NKX2-6 NOBOX OLIG2 PLAG1 PLAGL1 PLEKHG5 PRDM2 PRKAA2 PSME3 RAB29 RAF1 RFX2 RNPEPL1 RREB1 SAXO1 SCYL3 SLC12A2 SLC22A2 SLC3A1 SQSTM1 STAT3 STUB1 TBX20 TFPI2 TRPC3 TUBB4A TUBB6 TWF1
Column: 12864_2024_10508_MOESM4_ESM.xlsx-Sheet1-Unnamed_459

Genes (57): ACOT12 ANAPC11 CDC25B CDK6 CLCA2 DRC8 EHD1 ERBB3 FABP5 FAP FGF1 GAPDHS GART GCA GNPNAT1 GPN1 HDAC7 HELQ HIPK3 HTR2A IL17A INO80 IRAK3 JUN KCNMB3 KLF3 LIG1 MARCO MESP2 NKX2-8 NPAS2 OLIG3 PLAGL1 PLEKHG6 POU2F1 PRDM4 PRKACA PSMF1 RAB38 RET RFX5 RUNX1 SBDS SCRN2 SEPHS1 SLC12A4 SLC22A23 SLC4A1 SREK1IP1 STAT4 SUPV3L1 TBX21 TIMP3 TRPC4 TUBB6 TUFM TXK
Column: 12864_2024_10508_MOESM4_ESM.xlsx-Sheet1-Unnamed_460

Genes (57): ADORA2A APOBEC4 CDK7 CEL CLCC1 EFCAB3 EHD3 ERBB4 FANCM FASN FGFBP3 GBP1 GCDH GNPTAB GRHPR GUCA1A HDAC8 HFM1 HK1 HTR2C IL17B INSR IRAK4 JUP KDR KLF4 LIG3 MBL2 MGA NKX3-2 NPAS3 ONECUT1 PMCH POU2F1 POU2F3 PRDM5 PRKACB PTN RAB7A RFX6 RIPK3 RUNX2 SCIN SEC11A SGK1 SLC12A5 SLC22A3 SLC51A SRSF7 STAT5A TARBP2 TBX22 TRPC5 TUFM TXNIP TYK2 VPS4A
Column: 12864_2024_10508_MOESM4_ESM.xlsx-Sheet1-Unnamed_461

Genes (56): ANXA5 CDK8 CLIC1 CNOT7 CPSF4 EFCAB5 EHD4 ERCC3 FARS2 FBP1 FGFR1 GBP2 GFER GOT1 GRK2 HDAC9 HIPK1 HK2 HTRA1 IL17D INSRR ITGB1BP1 KANSL1 KCNIP2 KIF11 KLF5 LMTK2 MCHR1 MID2 NKX6-1 NPAS4 ONECUT2 PNOC POU2F3 POU3F1 PRKAG1 PROX1 PTPA RAC1 RFX7 RNASEL RXRA SCN5A SENP3 SGK2 SLC12A6 SLC22A4 SLC5A5 ST18 STAT5B TBX3 TERF2 TRPC6 TYRO3 VAMP8 VPS4A
Column: 12864_2024_10508_MOESM4_ESM.xlsx-Sheet1-Unnamed_462

Genes (55): APOA2 CDK9 CNGA4 CPXM1 CTDSP1 EFCAB7 ELAC1 ERCC6 FARSB FGFR2 FGL2 GCH1 GOT2 GPX1 GRK3 HECTD2 HIPK2 HNRNPU HTRA2 IL18 IPPK KANSL1L KHDRBS1 KIF12 KLF6 LETM1 LONP2 MEGF10 MITF NKX6-3 NPM1 ONECUT3 POMC POU3F1 POU3F2 PRKAG2 PROX2 PTTG1 RACK1 RFX8 RXRG SCYL1 SDCCAG8 SH3KBP1 SLC12A7 SLC22A5 SLC7A13 SPCS2 STX16 SUB1 TBX4 TFAP4 TRPC7 UCK1 WFIKKN1
Column: 12864_2024_10508_MOESM4_ESM.xlsx-Sheet1-Unnamed_463

Genes (54): ARHGAP35 CDKAL1 D2HGDH DCP2 DDX23 DRC11 EFCAB9 ELOF1 ERCC6L FBP1 FGFR3 FHIT GCK GPAM GPX2 GRK4 HECTD3 HIPK3 HSPA5 HTRA3 IL19 KAT2A KIF13A KLF7 LATS1 LRRK1 MEGF6 MIXL1 NLRP3 NR1D1 ORC1 POU3F2 POU3F4 PPP2R5A PRKAG3 PRRX1 PZP RAD18 RFXANK SALL1 SETD2 SIK1 SIK2 SLC12A8 SLC22A7 SLC8B1 SPRTN SUMF1 SUZ12 TBX5 TP53I3 TRPM1 UCK2 WNK1
Column: 12864_2024_10508_MOESM4_ESM.xlsx-Sheet1-Unnamed_464

Genes (54): ATG2A CDKL1 DFFB DIRAS1 DNAJC24 DRC11L EFCC1 ELP3 ERCC6L2 FCHSD2 FGFR4 FIG4 GEM GPAT2 GPX8 GRK5 HECTD4 HK1 HSPA8 HTT IL1A KAT2B KIF13B KLF8 LCK LOXL2 LRRK2 MFGE8 MKX NOBOX NR1D2 ORC2 POU3F4 POU4F1 PPP2R5B PRKCA PRRX2 RAB3GAP1 RAD23B RORA SALL2 SETD3 SIK3 SLC12A9 SLC23A1 SLIT2 SOSTDC1 SUV39H1 TAL1 TCF12 THOP1 TPI1 TRPM2 UHMK1
Column: 12864_2024_10508_MOESM4_ESM.xlsx-Sheet1-Unnamed_465

Genes (53): ATP13A2 CDKL2 DIS3 DUSP12 EFHB ERH FER FIBCD1 FIGN GABRA5 GFOD1 GPAT3 GRPEL1 HBM HECW1 HK2 HSPA9 HVCN1 IL20 IRAK2 KAT8 KIF14 KMT2A LLGL1 LTBP3 LYN MIF MLIP NPAS2 NR1H2 ORC3 POU4F1 POU4F2 PPP2R5D PRKCB PTF1A RAB3GAP2 RAP1A RORB SALL3 SHROOM1 SKAP1 SLC13A1 SLC23A2 SLK STK16 SUV39H2 TARDBP TCF15 TMPRSS12 TRPM3 TSSK4 ULK1
Column: 12864_2024_10508_MOESM4_ESM.xlsx-Sheet1-Unnamed_466

Genes (53): AVIL CDKL3 DNASE1L1 EARS2 EFHC1 ENDOD1 ERLIN2 FERMT2 FICD FIGNL1 GFOD2 GPAT4 GRIK5 GSK3B HBZ HERC1 HNRNPU HSPE1 IAH1 IL22 ITK KCNA5 KIF16B KMT2B LTBP4 MAK MLX MRAP NPAS3 NR1H4 ORC4 POU4F2 POU4F3 PPP2R5E PRKCD PURA RAB3IL1 RAP1B RORC SATB1 SHROOM2 SKAP2 SLC13A2 SLC24A1 SMAD3 STK25 TAB2 TBX10 TCF21 TPP1 TRPM6 TWIST1 ULK2
Column: 12864_2024_10508_MOESM4_ESM.xlsx-Sheet1-Unnamed_467

Genes (53): BAIAP3 CDKL4 DNASE2B EFHD1 EHMT2 ENDOU ERO1A FES FIGN FITM1 GIMAP2 GPHN GRIN2C GSPT1 HERC2 HMGCR HSPA5 HSPH1 IDE IL24 ITM2B KCNH2 KIF18A KMT2C MAP2K2 MLXIP MMP12 MRAP2 NPAS4 NR1I2 ORC5 POU4F3 POU6F2 PPP3CA PRKCE PURB RABEP1 RBM3 RPS3 SATB2 SHROOM3 SLC13A3 SLC24A2 SLK SMAD4 STK38 TADA2A TBX15 TCF3 TRPM7 TXNL4B UBA5 ULK4
Column: 12864_2024_10508_MOESM4_ESM.xlsx-Sheet1-Unnamed_468

Genes (53): BAX CDKL5 DUSP12 EFHD2 ENO1 ENPEP ETFA FGFR1 FIGNL1 GIMAP4 GPT2 GRIN3B GSPT2 HERC3 HPD HSPA8 HUNK IDH1 IL25 ITM2C KCNN4 KIF18B LBX2 LRRC14 MAP2K3 MLXIPL MSN MYL2 NPM1 NR2C1 OSR1 POU6F2 PPARA PPP4R3A PRKCH RABEP2 RARA RC3H1 RREB1 SHROOM4 SIM1 SLC13A4 SLC24A3 SMC1A SMG1 STK38L TADA2B TBX18 TCF4 TRPM8 USF1 USP15 VRK1
Column: 12864_2024_10508_MOESM4_ESM.xlsx-Sheet1-Unnamed_469

Genes (54): CARMIL2 CENPE DUSP18 EGF ENO3 ERI2 ETNPPL FGFR2 FLT1 FRA10AC1 GIMAP6 GRK2 GSR HERC4 HPDL HSPA9 HYOU1 IER5 IL26 ITPK1 ITPR3 KCNQ1 KIF19 LCORL MAP2K4 MAP3K12 MMS19 MSTN NAALADL1 NR1D1 NR2C2 OSR2 PPARA PPARD PREB PRKCI RABGAP1 RARB RCSD1 RUNX1 SHTN1 SIM2 SLC14A1 SLC24A4 SMC3 SNRK TAOK2 TBX19 TBXAS1 TCF7L1 TRPV1 USF2 USP18 VRK2
Column: 12864_2024_10508_MOESM4_ESM.xlsx-Sheet1-Unnamed_470

Genes (54): CCDC88A CENPV EGFL6 EME1 ENO4 ESRRA EXOSC10 FGFR3 FLT3 FURIN GIMAP8 GRK3 GSS HERC5 HPGD HSPE1 IARS2 IFI35 IL33 JAK1 KCNIP2 KCTD13 KIF1B LDB1 MAP2K5 MAP3K5 MNX1 MTSS1 NCAN NR1D2 NR2E3 OTP PPARD PRDM1 PREX1 PRKCQ RABGAP1L RAX RIPK1 RUNX2 SIX1 SKA1 SLC14A2 SLC24A5 SMCHD1 SPEG TBX20 TCEA2 TCF7L2 TGFBR3L TRPV2 USP21 VRK3 ZBTB1
Column: 12864_2024_10508_MOESM4_ESM.xlsx-Sheet1-Unnamed_471

Genes (53): CERK EGFLAM EME2 ENOPH1 FANCM FGFR4 FLT4 G6PC3 GALT GIMD1 GRK4 GTF2F2 HERC6 HSD11B1L HSPH1 IDE IFIH1 IL34 JAK2 KCNJ10 KCTD21 KIF1C LEF1 MAP2K6 MAPK14 MSC MYH9 NECAB3 NR1H2 NR3C1 OTX1 PRDM1 PRDM14 PREX2 PRKCZ RABGEF1 RBAK RNF135 RXRA SIX2 SKA2 SLC15A1 SLC25A1 SNF8 SPHK1 TBX21 TCFL5 TCHHL1 TNK1 TRPV3 USP22 WEE1 ZBTB7B
Column: 12864_2024_10508_MOESM4_ESM.xlsx-Sheet1-Unnamed_472

Genes (53): CD1E CETN1 EGLN3 ENDOG ENOSF1 FARS2 FICD FN1 GALC GATA1 GK GRK5 GTPBP1 HGF HUNK IDH3A IDNK IGF1R IL4 JAK3 KCNJ13 KDM1A KIF20A LEMD3 MAP3K1 MAPK8IP2 MSGN1 MYO1C NOX5 NR1H4 NR3C2 OTX2 PRDM14 PRDM15 PRKAG2 PRKD1 RAC2 RBPJ RNF168 SALL1 SIX3 SLC15A2 SLC25A12 SLC26A5 SNX1 SRC TBX22 TEAD1 TES TRPV4 TSSK1B USP33 WEE2
Column: 12864_2024_10508_MOESM4_ESM.xlsx-Sheet1-Unnamed_473

Genes (53): CETN2 COMMD1 EGR1 ENPP1 ERCC1 FARSB FIGN FPGS GALNS GATAD1 GLUD1 GRK7 GTPBP10 HIF1AN HYOU1 IFI44 IGF2R IL6 IMPDH2 KATNA1 KCNK17 KDM4C KIF20B LEP MAP3K11 MAPKAPK5 MSX1 MYO9B NR1I2 NR4A2 NUCB1 OVOL2 PRDM15 PRDM16 PRKCD PRKDC RACGAP1 RBPJL RNF169 SALL2 SIX4 SLC15A3 SLC25A13 SLC4A1 SNX2 SRPK2 TBX3 TEAD4 TET1 TSPOAP1 TSSK4 USP42 WNK2
Column: 12864_2024_10508_MOESM4_ESM.xlsx-Sheet1-Unnamed_474

Genes (53): CETN3 COQ9 EGR3 ENPP2 ERN2 FASN FIGNL1 FRK GANC GLUL GSK3B GTPBP4 HINT1 HLTF IARS2 IFI44L IGHMBP2 IL7 KATNAL1 KCNK4 KDM4A KIAA1614 KIF21A LHX1 MAP3K13 MAPRE3 MSX2 MYOC NR2C1 NR4A3 PAX1 PLA2G1B PRDM16 PRDM2 PRKCE PRKG1 RACK1 REL RPS3 SALL3 SIX6 SLC15A4 SLC25A14 SLC6A2 SNX9 STK10 TBX4 TET2 TFAP2B TSSK6 TTYH2 USP5 WNK3
Column: 12864_2024_10508_MOESM4_ESM.xlsx-Sheet1-Unnamed_475

Genes (53): CFAP45 CPNE2 EHD1 ENPP3 ETHE1 FBP1 FLT1 FURIN GBA1 GLYR1 GSTA1 GTPBP8 HIPK1 HNF4A IDE IFIH1 IK IL9 KATNAL2 KCNK7 KIF11 KIF21B LDHC LHX2 MAP3K14 MTCP1 MTDH NAMPT NR2C2 NR5A1 PAX2 PLA2G2E PRDM2 PRDM4 PRKG2 PRL RALBP1 RELA RPTOR SATB1 SKIL SLC15A5 SLC25A15 SLC8A1 SOS2 STK11 TBX5 TET3 TFAP2C TTYH3 ULK3 WNK4 ZMPSTE24
Column: 12864_2024_10508_MOESM4_ESM.xlsx-Sheet1-Unnamed_476

Genes (51): CFAP53 CPNE6 EHD3 ENPP5 EXO5 FER FLT3 FYN GBA2 GMDS GSTA4 GUCY1A2 HIPK2 IDNK IFT27 IKBKB INCENP KAT7 KCNMB3 KCNN1 KIF13B KIF2A LHX4 MAP3K15 MTF1 NBL1 NISCH NR2E3 NR5A2 PAX3 PLA2G2F PRDM4 PRDM5 PRKX PRSS22 RALGAPA1 RFX2 RUVBL1 SATB2 SKOR1 SLC16A12 SLC25A17 SMAD2 SOX6 STK17A TCF12 TFAP2E THAP1 TUSC3 WNK1 XYLB
Column: 12864_2024_10508_MOESM4_ESM.xlsx-Sheet1-Unnamed_477

Genes (50): CFTR CYTH3 EHD4 ENPP7 FBP2 FES FLT4 GAK GBE1 GMPS GSTK1 GUCY2C HIPK3 IFI44 IGF1R IKBKE INHBA KCNQ4 KDM4A KDR KIF14 KIF2B LHX5 MAP3K19 MXD1 NCOA1 NR2F2 NR6A1 NRTN PAX4 PLCD1 PRDM5 PROX1 PRP4K PSD RALGAPA2 RFX3 S1PR3 SIM1 SKOR2 SLC16A14 SLC25A19 SMC3 SPEF2 STK17B TCF15 TFCP2L1 THRA UNC80 YES1
Column: 12864_2024_10508_MOESM4_ESM.xlsx-Sheet1-Unnamed_478

Genes (49): ACVR1B CGRRF1 DEFB114 ELAC1 EP300 FEN1 FGFR1 FMO4 GALK1 GBP1 GNA13 GSTM3 GUCY2D HLCS IFI44L IGHMBP2 IKBKG INHBB KCNS1 KIF11 KIF20A KIF2C LHX6 MAP3K2 MXD4 NCOA2 NR3C1 NRF1 PARD6A PAX5 PLSCR1 PROX1 PROX2 PRPS1 PSD2 RALGAPB RFX5 SACS SIM2 SLC16A2 SLC25A20 SMAD1 SMTNL2 SPPL2A STK24 TCF21 TFE3 THRB VDAC3
Column: 12864_2024_10508_MOESM4_ESM.xlsx-Sheet1-Unnamed_479

Genes (50): ADPGK CHD1 DOC2A ELOF1 EPDR1 FGFR2 FMO5 G6PC2 GAP43 GBP2 GNA14 GSTO1 GUF1 HM13 IFIH1 IKBKB IKZF3 INSL6 KCNS2 KIF12 KIF3A KIF3B LHX9 LONP2 MAP3K20 MXI1 NCOR2 NR3C2 NRIP1 PAX6 PDCD10 PRKCSH PROX2 PRPSAP1 PRRX1 PSD3 RALGPS1 RFX6 SALL2 SIRT1 SLC16A4 SLC25A21 SMAD2 SNCA SPPL2B STK26 TCF3 TFEB TIMP1 ZACN
Column: 12864_2024_10508_MOESM4_ESM.xlsx-Sheet1-Unnamed_480

Genes (50): AKT2 CHD1L ELP3 EPHX2 EPN1 FGFR3 GART GCH1 GDPD3 GNA15 GSTZ1 H6PD HMCES IFT27 IKBKE IL12B IQGAP1 KIF13A KIF3B KIFAP3 LETM1 LIG1 LRRK1 MADD MAP3K21 MYB NCSTN NR4A2 NSD1 PAX7 PHYHIP PROC PRRX1 PRRX2 PSENEN PSKH1 RALGPS2 RFX7 SAP30L SIX1 SLC16A5 SLC25A23 SMAD3 SNX5 SPPL3 STK3 TCF4 TFEC TLL1 ZDHHC13
Column: 12864_2024_10508_MOESM4_ESM.xlsx-Sheet1-Unnamed_481

Genes (50): BRD2 CHD2 EPN3 EPS15 FGFR4 FOXRED2 GBP1 GDA GNAI1 GTF2B HACL1 HP IGF1R IL17A INO80 INPP5J IQGAP2 KIF13B KIF3C KIT LIG3 LRRK2 MAP3K3 MCOLN1 MMP12 MYBBP1A NDP NR4A3 NUCKS1 PAX9 PIK3IP1 PRRX2 PSMC3IP PSTK PTF1A PVALB RANBP3 RFX8 SBDS SIX2 SLC16A6 SLC25A24 SMAD4 SPAG5 SREBF2 STK31 TCF7L1 TGIF1 TLL2 ZDHHC17
Column: 12864_2024_10508_MOESM4_ESM.xlsx-Sheet1-Unnamed_482

Genes (52): ABCB8 BRSK1 CHD5 ENDOD1 EPS15L1 ESRRA FHIT FPGS GBP2 GDE1 GNAI3 GTF3C4 HADH HPN IGHMBP2 IL17D INPPL1 INSR IQSEC1 KIF14 KIF4A KIZ LIN28B LOX LYN MAP3K4 MMP14 MYBL1 NEDD4 NR5A1 OLIG1 PBX3 PIN1 PSMD14 PTDSS1 PTF1A PURA RANBP3L RCVRN RFXANK SCAMP5 SIX3 SLC16A7 SLC25A25 SLC33A2 SMAD5 SPAG6 SRGAP2 STK32A TCF7L2 THAP1 TMEM163
Column: 12864_2024_10508_MOESM4_ESM.xlsx-Sheet1-Unnamed_483

Genes (52): ANO9 CAMK1 CHD6 ENDOU ERAP1 ESYT1 FICD FRK GCH1 GDPD2 GNAL GUCY2C HADHA HR IKBKB IL6R INSRR IQSEC2 KIF16B KIF5A KMT2E LCAT LIN54 LOXL2 MAK MAP3K7 MSRB1 MYBL2 NENF NOX5 NR5A2 OLIG2 PBX4 PKN1 PSME2 PTK2 PURA PURB RANGAP1 RET RLF SCARB1 SIX4 SLC16A8 SLC25A26 SNAI1 SPAST SRI STK32B TCFL5 THRAP3 TMLHE
Column: 12864_2024_10508_MOESM4_ESM.xlsx-Sheet1-Unnamed_484

Genes (52): ASIC3 CDK11B CHD7 ENO1 ERAP2 EXOC8 FIGN FRMPD4 GCK GDPD5 GNAO1 GUCY2D HCAR2 HTRA1 IKBKE ILDR1 IPPK IQSEC3 KIF18A KIF5B KNTC1 LCK LIN9 LTC4S MAP2K2 MAP3K8 MYC NAALADL1 NES NR6A1 OLIG3 ORAI1 PDX1 PLK1 PSME3 PTK7 PURB PURG RAP1GAP RORA S100A1 SCARF1 SIX6 SLC16A9 SLC25A27 SNAI2 SPATA6 SRM STK32C TEAD1 THRB TNFAIP3
Column: 12864_2024_10508_MOESM4_ESM.xlsx-Sheet1-Unnamed_485

Genes (51): ATP13A2 CDK17 CHD9 DRC11 ENO3 ESCO1 FABP7 FIGNL1 FYN GCKR GEM GNAS GXYLT1 HCK HTRA2 IMPA1 INO80 ITGB6 KIF18B KIF5C KPNB1 LMX1A MAP2K3 MAP3K9 MDH2 MYCL NANOS2 NETO1 NRF1 ONECUT1 PER1 PKD1L2 PPM1D PSPN PURG RAD23B RAP1GAP2 RASSF2 RORB S100A12 SCIN SKIL SLC17A1 SLC25A28 SOX1 SPATA6L SSBP1 STK33 TEAD4 TLX1 TNKS
Column: 12864_2024_10508_MOESM4_ESM.xlsx-Sheet1-Unnamed_486

Genes (51): ATP1A3 CDK4 CHDH DRC11L ENO4 ESR1 FCHSD1 FLT1 FZD7 GEM GEN1 GNAT3 GXYLT2 HCN1 HTRA3 INHBA INSR ITIH2 KIF19 KIF6 KSR1 LMX1B MAP2K4 MAP4K2 MGST1 MYCN NETO2 NR1I3 NRIP1 ONECUT2 PER2 PPP1CB PSTPIP2 PTH RAD23B RAP1GDS1 RARA RBKS RORC S100A13 SEC61A1 SKOR1 SLC17A8 SLC25A3 SOX10 SPIRE1 ST13 STK35 TFAP2B TLX2 TOP3A
Column: 12864_2024_10508_MOESM4_ESM.xlsx-Sheet1-Unnamed_487

Genes (50): ATP2A2 CDKN1A CHEK1 ENOPH1 ESR2 FLT3 FUNDC2 GAD1 GFPT1 GGT1 GNL2 GYG1 HELQ HTRA4 INHBB INSRR IRAK2 ITIH5 KIF1B KIF7 LAMP2 MAP2K5 MAP4K3 MIOX MYF5 NGF NR2E1 NSD1 ONECUT3 PGR PPP1R12C PTHLH RAPGEF1 RARA RASA3 RAX REV3L RREB1 S100A6 SEC61B SKOR2 SLC17A9 SLC25A32 SOX11 SPIRE2 ST6GAL1 STK36 TFAP2C TLX3 TPH1
Column: 12864_2024_10508_MOESM4_ESM.xlsx-Sheet1-Unnamed_488

Genes (50): ATP6V0C CHKB CHMP3 ENOSF1 ESRRB FLT4 GAD2 GAS6 GFPT2 GGT5 GNL3L GYG2 HFM1 HUNK INPP5F IPPK ITK ITPR1 KIF1C KIFC1 LAPTM4B MAP2K6 MAP4K4 MPO MYOCD NLGN1 NR2F1 NSD2 ORC1 PHOX2B PRKD2 PTN RAPGEF2 RAX RBAK RFK RUNX1 S100A8 SCN1B SEC61G SLC18A1 SLC25A36 SMAD1 SOX12 SPTAN1 STARD3NL STK39 TFAP2E TP63 TPH2
Column: 12864_2024_10508_MOESM4_ESM.xlsx-Sheet1-Unnamed_489

Genes (51): ATP6V0D1 CHN1 CLK3 DRC11 ENPP1 ESRRG FMO4 GADL1 GGA2 GGT7 GIMAP2 GPD1L GYS2 HIBADH HUWE1 IRAK2 ITM2B ITPRIP KIF20A KIT LAPTM5 LRRC2 MAP3K1 MAP4K5 MSRB1 MYOD1 NLGN3 NR2F6 OLIG1 ORC2 PITX1 PTPA PTPN2 RAPGEF3 RBAK RBPJ RIOK1 RUNX2 S100A9 SECISBP2 SLC10A6 SLC18A2 SLC25A38 SMAD2 SOX13 SPTB STAT1 STK4 TFCP2L1 TP73 TRAF1
Column: 12864_2024_10508_MOESM4_ESM.xlsx-Sheet1-Unnamed_490

Genes (51): ATP6V1E1 CHORDC1 CLK4 DRC11L ENPP2 ESYT2 FMO5 GAK GIMAP4 GLA GPHN GPR183 HACE1 HIPK1 IDE IRF5 ITM2C ITSN1 KIF20B KSR1 LAT LYPLA1 MAP3K11 MAPK1 MTHFR MYOG NMU OLIG2 ORC3 OTUD7B PITX2 PTPN6 PYY RAPGEF4 RBPJ RBPJL RIOK2 RUNX3 S100G SECISBP2L SLC13A5 SLC18A3 SLC25A4 SMAD3 SOX14 SPTBN1 STAT3 STK40 TFE3 TRAF4 TRIM24
Column: 12864_2024_10508_MOESM4_ESM.xlsx-Sheet1-Unnamed_491

Genes (51): BEST2 CHP1 CLP1 ENPP3 ETFDH FOXRED2 GALK1 GIMAP6 GLB1 GPN1 HAS1 HIPK2 HNF4A IGF1R IRAK2 ISCA2 ITPK1 ITSN2 KIF21A KSR2 LAX1 MAP3K13 MAPK10 MBLAC1 MYRFL NDUFS2 NODAL OLIG3 ORC4 PEX12 PKNOX1 QRFP RAD23A RAPGEF5 RBPJL REL RIOK3 RXRA SCUBE3 SEMA7A SLC16A3 SLC19A1 SLC25A41 SMAD4 SOX17 SPTBN2 STAT5B STKLD1 TFEB TRAF5 UBP1
Column: 12864_2024_10508_MOESM4_ESM.xlsx-Sheet1-Unnamed_492

Genes (51): CACNA1G CHRNA1 DCAF1 ENPP5 EWSR1 FPGS GAP43 GIMAP8 GLB1L GRHPR HAT1 HIPK3 HSPD1 IHH ITGB3 ITK JAK1 JMJD6 KIF21B KTI12 LCP1 MAP3K14 MAPK15 MEIOB MYSM1 NDUFS3 NPFFR2 ONECUT1 ORC5 PGLYRP1 PKNOX2 RAB3GAP1 RAPGEF6 REL RELA RELB RIPK1 RXRG SERBP1 SLC19A2 SLC22A6 SLC25A45 SMAD5 SNED1 SOX2 SPTBN5 STC2 STRADA TFEC TRHDE VAX1
Column: 12864_2024_10508_MOESM4_ESM.xlsx-Sheet1-Unnamed_493

Genes (51): CACNB3 CHRNA7 DGKQ ENPP7 EXO1 FPGT GART GIMD1 GLS GRK2 HCK HK1 ID3 IKBKB ITM2B IZUMO3 JAK2 JUN KIF2A LARS2 LDB1 MAP3K15 MAPK3 MYT1L NANP NDUFV1 NPNT ONECUT2 OSR1 PGLYRP3 PLAG1 RAB3GAP2 RAPGEFL1 RELA RFFL RFX2 RIPK2 SALL1 SERPINH1 SLC19A3 SLC22A8 SLC25A47 SMYD3 SOX21 SPARC SSH1 STK10 STRADB TGIF1 TRIM11 VAX2
Column: 12864_2024_10508_MOESM4_ESM.xlsx-Sheet1-Unnamed_494

Genes (51): CACNG6 CHST15 DMPK EP300 EXOG FRK GBP1 GK GM2A GRK3 HECTD2 HK2 IKBKE ITM2C ITPR3 JAK2 JAK3 KAT2B KIF2B LATS2 LDB2 MAP3K19 MAPK4 NAB1 NDUFV2 NOB1 NPPA ONECUT3 OSR2 PHC1 PLAGL1 RAB3IL1 RARRES1 RFX2 RFX3 RHOC RIPK4 SALL2 SESN2 SLC1A1 SLC25A10 SLC25A48 SNAI1 SOX3 SPTA1 SSH3 STK26 STRAP THAP1 TRIM13 VDR
Column: 12864_2024_10508_MOESM4_ESM.xlsx-Sheet1-Unnamed_495

Genes (51): CHRNA2 CHUK EFEMP1 EPDR1 EXT1 FYN GBP2 GLTP GMPS GRK4 HECTD3 HNRNPU ILKAP ITPK1 JAM3 JCHAIN KATNA1 KCNAB1 KIF2C LDLR LIG1 MAP3K2 MAPK6 NAB2 NOCT NOS3 NPPB ORC1 OTP PHF5A POLA1 RABEP1 RASA1 RFX3 RFX5 RHOF ROCK1 SALL3 SF3B3 SLC1A2 SLC25A11 SLC25A5 SNAI2 SOX30 STAB1 STK4 STMN2 STYK1 THRAP3 TRIM14 WBP2
Column: 12864_2024_10508_MOESM4_ESM.xlsx-Sheet1-Unnamed_496

Genes (51): CHRNA3 CHURC1 EPHA8 EPHX2 EXTL2 GAD1 GCAT GLUD1 GNA13 GRK5 HECTD4 HSD11B1 IMMP1L IYD JAML KATNAL1 KCNAB2 KIF3A KRIT1 LEF1 LIG3 MAP3K20 MAPK7 NACC1 NOX5 NPPC NT5DC2 ORC2 OTX1 PIAS3 POU1F1 RABEP2 RASA2 RFX5 RFX6 RICTOR ROCK2 SATB1 SHROOM1 SLC1A3 SLC25A22 SLC25A53 SNAPC3 SOX5 STMN4 STOM SYK SYT5 THRB TRIM17 WIZ
Column: 12864_2024_10508_MOESM4_ESM.xlsx-Sheet1-Unnamed_497

Genes (50): CHRNB2 CIB4 EPS15 ERN2 EYA1 GAD2 GCH1 GLUL GNA14 GRPEL1 HECW1 HSD17B1 IMMP2L JAK1 JDP2 KATNAL2 KCNE1 KIF3B LGALS3 LMTK2 MAP3K21 MAPK8 NANOG NPVF NQO1 NT5DC4 ORC3 OTX2 PLSCR1 POU2F1 RABGAP1 RASA4B RFX6 RFX7 ROR1 RPS7 SATB2 SHROOM2 SLC1A4 SLC26A1 SLC26A2 SOX1 SOX7 STMND1 STRA8 TAB1 TIPARP TRIM2 TRPM4 WT1
Column: 12864_2024_10508_MOESM4_ESM.xlsx-Sheet1-Unnamed_498

Genes (48): CISD2 CLCA1 EPS15L1 EYA2 FGR GADL1 GCK GMPS GNA15 GSK3B HENMT1 HSPA5 INSR JAK2 JMJD6 KCNE2 KCNMB3 KIF3C LTC4S MAP3K3 MAPK9 NCOA1 NPY NUCB1 NUDT12 ORC4 OVOL2 POLE POU2F3 RABGAP1L RASAL1 RFX7 RFX8 ROR2 SFN SHROOM3 SIM1 SLC1A6 SLC34A1 SOX10 SOX9 STRBP SUPT3H TAB2 TLX1 TRIM21 TUBB4A YAP1
Column: 12864_2024_10508_MOESM4_ESM.xlsx-Sheet1-Unnamed_499

Genes (47): CIT CLCA2 ERAP1 EYA3 FN3KRP GAK GCKR GNAI1 GSPT1 HERC1 HSPA8 INSRR JAK3 JUN KCNE3 KDR KIF4A MAP1LC3A MAP3K4 MAPKAPK2 NCOA2 NR1H2 ORC5 P3H3 PAN2 PAX1 POLR2I POU3F1 RABGEF1 RASAL2 RFX8 RFXANK ROS1 SH2B1 SHROOM4 SIM2 SLC1A7 SLC26A11 SLC38A3 SOX11 SP110 STXBP5 SUPT7L TAB3 TLX2 TRIM23 YY1
Column: 12864_2024_10508_MOESM4_ESM.xlsx-Sheet1-Unnamed_500

Genes (47): CIZ1 CLCC1 ERAP2 EYA4 GALK1 GEM GNAI3 GRK1 GSPT2 HERC2 HSPA9 IRAK2 KATNA1 KATNAL1 KCNE4 KIF11 KIF5A MAP3K7 MARK1 MVB12A NCOA3 NRG1 OSR1 PAX2 PCYOX1L PDE1B POLR2K POU3F2 RACGAP1 RASAL3 RFXANK RORA RPS6KA1 SHC1 SIDT2 SIX1 SLC20A1 SLC26A3 SLC39A1 SOX12 SP2 STXBP5L TAF1 TAF13 TLX3 TRIM24 ZBTB11
Column: 12864_2024_10508_MOESM4_ESM.xlsx-Sheet1-Unnamed_501

Genes (47): CKM CLIC1 ESCO1 F10 GART GIMAP2 GNAL GSK3A GSR HERC3 HSPE1 IRF2BPL KATNAL1 KCNE5 KCNH2 KIF12 KIF5B MAP3K8 MARK2 NCOA4 NISCH NRG2 OSR2 PAX3 PDE4A PDHB POLR3K POU3F4 RACK1 RASGEF1A RORA RORB RPS6KA2 SIRT1 SIX2 SLC20A2 SLC26A4 SLC39A13 SMCR8 SOX13 SP3 SVIL TAF3 TAOK1 TP63 TRIM29 ZBTB16
Column: 12864_2024_10508_MOESM4_ESM.xlsx-Sheet1-Unnamed_502

Genes (47): CKMT2 CNGA4 ESR1 F13A1 GBP1 GIMAP4 GNAO1 GSS HERC4 HIPK4 HSPH1 ITCH KATNAL2 KCNIP1 KCNJ2 KIF13A KIF5C MAP3K9 MARK4 NCOA6 NLRP6 NRG3 OTP PAX4 PDE4C PLOD3 POU4F1 PPARG RALBP1 RASGEF1C RORB RORC RPS6KA3 SIX2 SIX3 SLC22A1 SLC26A5 SLC39A2 SOX17 SP4 SPRED3 SYBU TAF4 TAOK3 TP73 TRIM33 ZBTB18
Column: 12864_2024_10508_MOESM4_ESM.xlsx-Sheet1-Unnamed_503

Genes (47): CLCN3 DDX23 ESR2 F2 GBP2 GIMAP6 GNAS GTF2F2 HERC5 HKDC1 HUNK ITGB3 KCNIP3 KCNK1 KCNMB3 KIF13B KIF6 MAP4K2 MAST1 NCOA7 NOXO1 NRG4 OTX1 PAX5 PDE6B PNPO POU4F2 RAG1 RALGAPA1 RASGRF1 RORC RPS3 RPS6KA4 SIX4 SLC22A11 SLC25A3 SLC26A6 SLC39A4 SOX2 SP5 SREBF1 SYN1 TAF4B TBCK TRIM24 TRIM36 ZBTB2
Column: 12864_2024_10508_MOESM4_ESM.xlsx-Sheet1-Unnamed_504

Genes (47): CLCN4 DIRAS1 ESRRB F5 FASTKD4 GC GIMAP8 GNAT3 GTPBP1 HERC6 HTATIP2 HYOU1 ITK KCNMB1 KCNRG KDR KIF14 KIF7 MAP4K3 MAST2 NCOR1 NRIP1 OTX2 PACSIN1 PAX6 PDE6G POU4F3 PPOX RAG2 RALGAPA2 RASGRF2 RPS3 RPS6KA5 RPTOR SIX6 SLC22A12 SLC25A46 SLC26A7 SLC39A5 SOX21 SP6 STK38 SYNE2 TAF7 TRIM37 UBP1 ZBTB26
Column: 12864_2024_10508_MOESM4_ESM.xlsx-Sheet1-Unnamed_505

Genes (48): CLCN5 ESRRG F7 GABRA5 GCAT GIMD1 GNB1 GNL2 GTPBP10 HEXA HYKK IARS2 ITSN1 KCNMB2 KCTD10 KIF11 KIF16B KIFC1 MAP4K4 MAST3 NCOR2 NSF OVOL2 PASK PAX7 PDP2 POU6F2 PRDX2 RALGAPB RARG RASGRP1 RPS6KA6 RPTOR RREB1 SKIL SLC22A13 SLC26A5 SLC26A8 SLC39A7 SOX3 SP7 STUB1 SYNE3 TAF8 TEC TRIM4 VAX1 ZBTB3
Column: 12864_2024_10508_MOESM4_ESM.xlsx-Sheet1-Unnamed_506

Genes (49): CLCN6 ESYT2 F8 GCH1 GJA1 GK GNE GNL3L GTPBP4 HEXB IDE ILK JADE2 KCNMB3 KCTD13 KIF12 KIF18A KIT LONP2 MAP4K5 MASTL NEUROD1 NTF3 PAX1 PAX9 PCTP PGLS PPARA PRDX5 RALGPS1 RASGRP2 RNF125 RPS6KB1 RREB1 RRN3 SKOR1 SLC22A14 SLC26A9 SLC39A9 SLF1 SOX30 SP9 STX1A SYNPO TAF9 TEK TRIM41 VAX2 ZBTB33
Column: 12864_2024_10508_MOESM4_ESM.xlsx-Sheet1-Unnamed_507

Paper: PMC11167949 (part 14 of 24)
